Source: Rummagene, which extracts columns of genes from supplementary tables. Genes are given as human symbols even where the study used another organism, and not in the table's order.

Genes (500): ABCB1, ABHD4, ACTA2, ADGRE5, ADGRG1, ADM2, AHNAK, AKAP6, ANKRD33B, ANLN, ANXA2R, APOBEC3B, APOBEC3H, APOL2, APOL4, AQP3, ARHGAP11A, ARHGAP31, ARHGAP5, ARHGEF39, ARL15, ARRDC3, ARSG, ASCC3, ASF1B, ASPM, ASTN2, ATAD2, ATAD5, ATF3, ATOSB, AUNIP, AURKB, AXL, BARD1, BAX, BBC3, BIRC5, BLM, BRCA1, BRCA2, BRIP1, BTG2, BTN2A2, BTN3A1, BUB1, BUB1B, C21orf58, CALCOCO1, CAPN5, CCNA2, CCNB1, CCNB2, CCNE1, CCNE2, CCNF, CCNG1, CD70, CD80, CDC20, CDC25A, CDC25C, CDC45, CDC6, CDC7, CDCA2, CDCA3, CDCA5, CDCA7, CDCA8, CDH3, CDH5, CDK1, CDKN1A, CDKN2C, CDKN3, CDT1, CEMIP2, CENPA, CENPE, CENPF, CENPH, CENPI, CENPK, CENPM, CENPN, CENPU, CEP55, CH25H, CHAF1A, CHAF1B, CHEK1, CHTF18, CIITA, CIP2A, CISH, CIT, CKAP2L, CLCA2, CLEC7A, CLSPN, CMBL, COL5A1, COL6A1, COL9A2, CREBRF, CTNNAL1, CTNND1, CTPS1, CXCL8, CYFIP2, CYGB, CYTL1, DDIAS, DDR1, DDX60, DDX60L, DENND2B, DEPDC1, DEPDC1B, DEPP1, DGKA, DHFR, DHRS2, DHRS9, DIAPH3, DIO2, DLGAP5, DNA2, DNMT1, DONSON, DRAM1, DSCC1, DSE, DSN1, DTL, DTYMK, DUSP10, DUSP15, DUT, DYNC2I2, E2F1, E2F2, E2F7, E2F8, EDA2R, EME1, EPHA2, ERCC6L, ERVFRD-1, ESCO2, ESPL1, EXO1, EXOC3L1, FAM13A, FAM43A, FANCA, FANCD2, FANCE, FANCG, FANCI, FAS, FAXDC2, FBXO32, FBXO43, FCER1A, FCGBP, FDXR, FEN1, FGD5, FHDC1, FLG, FOSL1, FOXC1, FOXM1, FRAS1, GAL3ST4, GARRE1, GCC2, GDF3, GINS1, GINS2, GINS3, GINS4, GMDS, GMNN, GOLGA8F, GOLGA8G, GPCPD1, GSG1L, GTSE1, GUCY1A1, H2AC6, H2AX, H2AZ1, H2BC12, HASPIN, HAUS8, HBP1, HCK, HELLS, HERC6, HIRIP3, HJURP, HLA-B, HLA-C, HLA-DPA1, HLA-DPB1, HLA-DRA, HLA-DRB5, HMMR, HOXA13, HOXB8, HOXB9, HROB, HSPA4L, HSPG2, IGFL2, IKBIP, IL21R, INKA2, INPP4B, IQCN, IQGAP3, IRAG2, ITGA2B, ITPKC, JPH4, KCND1, KCTD12, KIF11, KIF14, KIF15, KIF18B, KIF20A, KIF22, KIF23, KIF24, KIF2C, KIF4A, KIFC1, KITLG, KNL1, KNTC1, KPNA2, KRT17, LATS2, LIF, LIFR, LIG1, LMNB1, LPAR6, LPL, LRR1, LRRC25, MAD2L1, MAFB, MAGED2, MAP1A, MAP3K14, MARCHF8, MCM10, MCM2, MCM3, MCM4, MCM5, MCM6, MCM8, MDK, MDM2, MELK, MFSD6, MGAT3, MKI67, MMP14, MMP2, MRC1, MTFR2, MTURN, MUC5AC, MXD3, MYBL2, MYO1A, MYOM1, NASP, NCAPG, NCAPG2, NCAPH, NDC80, NECTIN4, NEIL3, NEK2, NGFR, NLGN4Y, NLRP7, NOTCH3, NRP2, NRXN3, NSD2, NT5DC2, NUDT8, NUF2, NUPR1, NUSAP1, OGA, OIP5, ORC1, ORC6, OSBPL10, P2RY14, P2RY2, PAQR4, PAXX, PBK, PCLAF, PCYOX1, PDLIM1, PER1, PGF, PGP, PHF19, PHLDA3, PIDD1, PIF1, PIMREG, PKMYT1, PLCD3, PLIN4, PLK1, PLK2, PLK3, PLK4, PLXNA2, PLXNB2, PNPLA7, POC1A, POGLUT3, POLA2, POLD1, POLE2, POLH, POLQ, PPDPF, PPM1D, PRC1, PREPL, PRIM1, PROC, PRSS2, PSMC3IP, PTCHD4, PTGER4, PTP4A1, PXMP2, RAB31, RACGAP1, RAD51, RAD51AP1, RAD54L, RECQL4, RFC3, RFC4, RFC5, RGL1, RMI2, RNASEH2A, RNF150, RNF19B, RPS27L, RRM1, RRM2, RRM2B, RTKN2, RUMY1, RUMY2, RUMY3, RUMY4, RXFP1, SACK1D, SAMD9, SAMD9L, SAPCD2, SCARA3, SCG2, SDSL, SESN2, SGPP2, SGSH, SH3TC1, SH3TC2, SHCBP1, SHD, SIGLEC14, SIGLEC6, SIPA1L2, SKA1, SKA3, SKIDA1, SLC16A14, SLC16A9, SLC25A10, SLC26A11, SLC29A1, SLC35F3, SLC43A2, SNAI3, SOCS1, SPAG5, SPAG6, SPC24, SPC25, SPSB4, SPTA1, SRC, STARD9, STAT4, STIL, SULF2, SULT1C2, TAP1, TARS3, TBC1D15, TBX2, TCF19, TCP11L2, TEDC1, TEDC2, TFRC, TGFA, TICRR, TIMELESS, TK1, TLR6, TM6SF1, TMEM97, TMPO, TMT1A, TNFRSF10B, TNFRSF10D, TNFSF4, TNFSF9, TONSL, TOP2A, TP53I3, TP53INP1, TPX2, TRAF4, TRAIP, TRAK2, TREM2, TRIAP1, TRIM16, TRIM22, TRIM38, TRIP13, TRO, TROAP, TRPM4, TTK, TUBA1B, TUBA4A, TUBB4B, TUBG1, TXK, TYMS, UBE2C, UBE2QL1, UBE2T, UHRF1, USP1, VAMP2, VANGL2, VCAN, VWCE, WDHD1, WDR62, WDR76, WDR90, WEE1, XPC, XPO1, XRCC2, ZBED6, ZFHX2, ZGRF1, ZMAT3, ZNF367, ZNF385A, ZNF433, ZNF441, ZNF467, ZNF528, ZNF561, ZNF608, ZNF667, ZNF778, ZNF79, ZNF844, ZSCAN18, ZWINT
Column: 41375_2025_2570_MOESM3_ESM.xlsx-FKH-1-Supplemental_Table_S5_Top500_differentially_expressed_genes_in_FKH-1_samples; 41375_2025_2570_MOESM3_ESM.xlsx-FKH-1-Unnamed_14; 41375_2025_2570_MOESM3_ESM.xlsx-FKH-1-Unnamed_15

Genes (500): ABCB1, ABHD5, ACSL4, ACVR1B, ADAMTS10, ADAMTSL4, ADARB2, ADAT2, ADGRB1, ADGRG1, ADHFE1, AGAP6, AGAP9, AGPAT4, AHNAK2, ALAS1, ALDH3B1, ALDH4A1, ALOX5, ALOX5AP, AMT, ANKRD22, ANKRD29, ANKZF1, ANO7, AOC1, APBA2, APBB3, APLF, ARAP3, ARHGAP22, ARHGAP33, ARHGEF17, ARNT2, ARRDC3, ARSG, ARVCF, ASGR1, ATP1B1, B4GALNT3, BACE2, BAIAP3, BANP, BCAS4, BIK, BIN1, BMERB1, BPI, C11orf24, C1R, C20orf203, C3AR1, C3orf80, CA2, CA8, CACHD1, CACNA1H, CALCRL, CALN1, CAPG, CAPN14, CAPN5, CAPS, CARMIL2, CATSPER2, CCDC121, CCDC150, CCDC62, CCDC9B, CCL2, CCND1, CD34, CD48, CD53, CD63, CD70, CD80, CDA, CDK18, CEACAM1, CEACAM6, CEBPE, CERCAM, CFD, CHI3L1, CHI3L2, CHLSN, CHPF, CHRFAM7A, CHRNA7, CIITA, CILP2, CKAP4, CLC, CLEC4D, CLEC5A, CLEC7A, CLIC2, CNIH4, CNKSR3, COL18A1, COL23A1, COL24A1, COTL1, CPA3, CRISP3, CROCC, CROT, CSAD, CSF2RB, CST7, CTSH, CXCR2, CXCR4, CYB561, CYBB, CYTIP, DEFB1, DENND6B, DEPTOR, DIO2, DNAH1, DNAJB9, DNM1, DNMT3B, DOCK1, DPEP1, DTX3, DUSP1, DUSP15, DYTN, EFHC1, EGF, EGLN3, EHD2, EIF4A1, ELL2, EMP3, ENGASE, EPAS1, EPHA1, EPX, ERG, ERN1, EVPL, F2RL1, FAM124A, FAM124B, FAM89A, FBXL8, FBXO32, FCER1G, FCGR2A, FCGR2B, FCGR2C, FCMR, FGD4, FKBP6, FOSL2, FOXC1, FRY, FSTL3, FUCA1, GALNT3, GATM, GBP4, GBP5, GCSAML, GDAP1, GDF11, GLI2, GLIPR2, GLUL, GMDS, GNB3, GNG2, GOLGA8A, GOLGA8B, GOLGA8F, GOLGA8G, GOLGA8H, GOLGA8J, GOLGA8K, GOLGA8M, GOLGA8N, GOLGA8O, GOLGA8Q, GOLGA8R, GOLGA8S, GOLGA8T, GPC2, GPR153, GRAP2, GRN, GSN, GUCY1A1, GVQW3, H1-0, H4C14, H4C15, HBA1, HBA2, HCK, HDC, HEG1, HEMGN, HGF, HOXA11, HOXA13, HOXA2, HOXA3, HOXA5, HOXA6, HOXA7, HOXA9, HOXB2, HOXB3, HOXB8, HOXB9, HP, HPGD, HPSE, HSPA4L, HSPA6, HVCN1, HYAL3, ICOSLG, ID2, IFIT3, IGFL2, IL10RA, IL11RA, IL17RA, IL1B, IL1RN, IL21R, IL2RA, IL9R, IQSEC3, IRF5, IRX3, IRX5, ITGA2B, ITGAM, ITGAX, ITGB3, ITGB7, ITM2C, JMJD7-PLA2G4B, KANK1, KCND1, KIF7, L3HYPDH, L3MBTL1, LAMA3, LAMC1, LCK, LENG8, LGALS1, LIF, LILRA2, LMNA, LMO4, LPAR5, LYZ, MAN2C1, MAPK8IP3, MAST1, MCEMP1, MCF2L, MDK, MEFV, MEGF6, MEIS1, METRNL, MEX3B, MFAP2, MFAP4, MLLT3, MNDA, MPO, MPV17L, MS4A3, MSI2, MUC4, MYCN, MYO15B, MYO1C, MYO1E, MYO5C, NCS1, NEGR1, NEIL1, NFATC2, NFIL3, NFKBIZ, NGFR, NIBAN2, NKG7, NPC2, NPDC1, NPHP3, NPIPA1, NPIPA5, NPIPA7, NPIPA8, NPIPA9, NPW, NRIP3, NRP2, NT5DC2, NTRK1, NXF3, NXPH3, OBSL1, ODC1, OLFML2A, OSCAR, OSM, P2RY14, P2RY2, P4HB, PABPC1L, PADI2, PAQR6, PARP3, PDE9A, PDGFD, PGBD4, PGF, PGGHG, PHTF2, PHYH, PIK3C2B, PIK3IP1, PITPNM2, PLAUR, PLD4, PLEKHG3, PLIN2, PLPP1, PPARD, PPBP, PPDPF, PPM1F, PRDM2, PREX2, PRF1, PRNP, PRRT4, PRSS2, PSAP, PSD2, PTAFR, PTGER3, PTGER4, PTGFR, PTGIR, PTP4A1, PTPN14, PTPRF, PYGL, RABGAP1, RAI14, RAPGEF3, RASSF10, RASSF8, RBKS, RDH10, RGS3, RHBDD2, RHBDF1, RHPN1, RNASE2, RNASE3, RNASET2, RNPC3, ROBO4, RRAGD, RTN4RL2, S100A10, S100A11, S100A4, S100A6, S100A8, S100A9, S100P, S1PR1, S1PR2, SACK1A, SBF2, SCAI, SCARA3, SCARF1, SCG2, SCN2A, SCN9A, SCNN1D, SCUBE3, SDSL, SEC31B, SELENOP, SELP, SEMA4D, SERPINB10, SERPINB8, SESN1, SFRP5, SGPP2, SH2D2A, SH3RF3, SH3TC2, SHANK3, SHF, SIGLEC8, SIPA1L2, SLAMF1, SLC16A14, SLC16A3, SLC16A5, SLC16A9, SLC1A3, SLC24A3, SLC29A1, SLC2A3, SLC43A2, SLC44A1, SLC45A3, SLC48A1, SLC4A7, SLC52A3, SLC5A3, SLC67A1, SLC7A5, SLC7A8, SLFN5, SMAD7, SOCS1, SORT1, SOX18, SOX4, SPATA20, SPATS2L, SPPL2B, SPTA1, SRGN, SSBP2, ST3GAL6, SULF2, SULT1C2, SYNGR2, SYNPO, TBC1D4, TCN1, TET1, TEX30, TGFA, THBS1, TIGD1, TIMP1, TLE1, TLE4, TM6SF1, TMEM132E, TMEM150B, TMEM163, TMEM91, TMSB4X, TNFAIP2, TNFRSF12A, TNKS, TNS1, TNS3, TPM2, TPSB2, TRIM15, TRIM66, TRIM68, TRIM73, TRPM4, TSPAN32, TTC24, TTC28, TTLL3, TUBB6, TYROBP, USP43, USP54, VCAN, VIM, VWA1, VWF, WDR86, WIPI1, ZMAT1, ZNF251, ZNF433, ZNF442, ZNF501, ZNF521
Column: 41375_2025_2570_MOESM4_ESM.xlsx-PDX1-Unnamed_13

Genes (499): ABCB1, ABHD5, ACSL4, ACVR1B, ADAMTS10, ADAMTSL4, ADARB2, ADAT2, ADGRB1, ADGRG1, ADHFE1, AGAP6, AGAP9, AGPAT4, AHNAK2, ALAS1, ALDH3B1, ALDH4A1, ALOX5, ALOX5AP, AMT, ANKRD22, ANKRD29, ANKZF1, ANO7, AOC1, APBA2, APBB3, APLF, ARAP3, ARHGAP22, ARHGAP33, ARHGEF17, ARNT2, ARRDC3, ARSG, ARVCF, ASGR1, ATP1B1, B4GALNT3, BACE2, BAIAP3, BANP, BCAS4, BIK, BIN1, BMERB1, BPI, C11orf24, C1R, C20orf203, C3AR1, C3orf80, CA2, CA8, CACHD1, CACNA1H, CALCRL, CALN1, CAPG, CAPN14, CAPN5, CAPS, CARMIL2, CATSPER2, CCDC121, CCDC150, CCDC62, CCDC9B, CCL2, CCND1, CD34, CD48, CD53, CD63, CD70, CD80, CDA, CDK18, CEACAM1, CEACAM6, CEBPE, CERCAM, CFD, CHI3L1, CHI3L2, CHLSN, CHPF, CHRFAM7A, CHRNA7, CIITA, CILP2, CKAP4, CLC, CLEC4D, CLEC5A, CLEC7A, CLIC2, CNIH4, CNKSR3, COL18A1, COL23A1, COL24A1, COTL1, CPA3, CRISP3, CROCC, CROT, CSAD, CSF2RB, CST7, CTSH, CXCR2, CXCR4, CYB561, CYBB, CYTIP, DEFB1, DENND6B, DEPTOR, DIO2, DNAH1, DNAJB9, DNM1, DNMT3B, DOCK1, DPEP1, DTX3, DUSP1, DUSP15, DYTN, EFHC1, EGF, EGLN3, EHD2, EIF4A1, ELL2, EMP3, ENGASE, EPAS1, EPHA1, EPX, ERG, ERN1, EVPL, F2RL1, FAM124A, FAM124B, FAM89A, FBXL8, FBXO32, FCER1G, FCGR2A, FCGR2B, FCMR, FGD4, FKBP6, FOSL2, FOXC1, FRY, FSTL3, FUCA1, GALNT3, GATM, GBP4, GBP5, GCSAML, GDAP1, GDF11, GLI2, GLIPR2, GLUL, GMDS, GNB3, GNG2, GOLGA8A, GOLGA8B, GOLGA8F, GOLGA8G, GOLGA8H, GOLGA8J, GOLGA8K, GOLGA8M, GOLGA8N, GOLGA8O, GOLGA8Q, GOLGA8R, GOLGA8S, GOLGA8T, GPC2, GPR153, GRAP2, GRN, GSN, GUCY1A1, GVQW3, H1-0, H4C14, H4C15, HBA1, HBA2, HCK, HDC, HEG1, HEMGN, HGF, HOXA11, HOXA13, HOXA2, HOXA3, HOXA5, HOXA6, HOXA7, HOXA9, HOXB2, HOXB3, HOXB8, HOXB9, HP, HPGD, HPSE, HSPA4L, HSPA6, HVCN1, HYAL3, ICOSLG, ID2, IFIT3, IGFL2, IL10RA, IL11RA, IL17RA, IL1B, IL1RN, IL21R, IL2RA, IL9R, IQSEC3, IRF5, IRX3, IRX5, ITGA2B, ITGAM, ITGAX, ITGB3, ITGB7, ITM2C, JMJD7-PLA2G4B, KANK1, KCND1, KIF7, L3HYPDH, L3MBTL1, LAMA3, LAMC1, LCK, LENG8, LGALS1, LIF, LILRA2, LMNA, LMO4, LPAR5, LYZ, MAN2C1, MAPK8IP3, MAST1, MCEMP1, MCF2L, MDK, MEFV, MEGF6, MEIS1, METRNL, MEX3B, MFAP2, MFAP4, MLLT3, MNDA, MPO, MPV17L, MS4A3, MSI2, MUC4, MYCN, MYO15B, MYO1C, MYO1E, MYO5C, NCS1, NEGR1, NEIL1, NFATC2, NFIL3, NFKBIZ, NGFR, NIBAN2, NKG7, NPC2, NPDC1, NPHP3, NPIPA1, NPIPA5, NPIPA6, NPIPA7, NPIPA8, NPW, NRIP3, NRP2, NT5DC2, NTRK1, NXF3, NXPH3, OBSL1, ODC1, OLFML2A, OSCAR, OSM, P2RY14, P2RY2, P4HB, PABPC1L, PADI2, PAQR6, PARP3, PDE9A, PDGFD, PGBD4, PGF, PGGHG, PHTF2, PHYH, PIK3C2B, PIK3IP1, PITPNM2, PLAUR, PLD4, PLEKHG3, PLIN2, PLPP1, PPARD, PPBP, PPDPF, PPM1F, PRDM2, PREX2, PRF1, PRNP, PRRT4, PRSS2, PSAP, PSD2, PTAFR, PTGER3, PTGER4, PTGFR, PTGIR, PTP4A1, PTPN14, PTPRF, PYGL, RABGAP1, RAI14, RAPGEF3, RASSF10, RASSF8, RBKS, RDH10, RGS3, RHBDD2, RHBDF1, RHPN1, RNASE2, RNASE3, RNASET2, RNPC3, ROBO4, RRAGD, RTN4RL2, S100A10, S100A11, S100A4, S100A6, S100A8, S100A9, S100P, S1PR1, S1PR2, SACK1A, SBF2, SCAI, SCARA3, SCARF1, SCG2, SCN2A, SCN9A, SCNN1D, SCUBE3, SDSL, SEC31B, SELENOP, SELP, SEMA4D, SERPINB10, SERPINB8, SESN1, SFRP5, SGPP2, SH2D2A, SH3RF3, SH3TC2, SHANK3, SHF, SIGLEC8, SIPA1L2, SLAMF1, SLC16A14, SLC16A3, SLC16A5, SLC16A9, SLC1A3, SLC24A3, SLC29A1, SLC2A3, SLC43A2, SLC44A1, SLC45A3, SLC48A1, SLC4A7, SLC52A3, SLC5A3, SLC67A1, SLC7A5, SLC7A8, SLFN5, SMAD7, SOCS1, SORT1, SOX18, SOX4, SPATA20, SPATS2L, SPPL2B, SPTA1, SRGN, SSBP2, ST3GAL6, SULF2, SULT1C2, SYNGR2, SYNPO, TBC1D4, TCN1, TET1, TEX30, TGFA, THBS1, TIGD1, TIMP1, TLE1, TLE4, TM6SF1, TMEM132E, TMEM150B, TMEM163, TMEM91, TMSB4X, TNFAIP2, TNFRSF12A, TNKS, TNS1, TNS3, TPM2, TPSB2, TRIM15, TRIM66, TRIM68, TRIM73, TRPM4, TSPAN32, TTC24, TTC28, TTLL3, TUBB6, TYROBP, USP43, USP54, VCAN, VIM, VWA1, VWF, WDR86, WIPI1, ZMAT1, ZNF251, ZNF433, ZNF442, ZNF501, ZNF521
Column: 41375_2025_2570_MOESM4_ESM.xlsx-PDX1-Unnamed_14

Paper: PMC12055596
